Paper: PMC7311436
Source: Rummagene, which extracts columns of genes from supplementary tables. Genes are given as human symbols even where the study used another organism, and not in the table's order.

Column: 41598_2020_67089_MOESM1_ESM.xlsx-deSouza_TableS2-Unnamed_5
Caption: sample, ranging from 22.4% to 61.26%. Mapping statistics are described in the Supplementary Table **S1**  Supplementary Dataset
Genes (512): A2M ABHD17A ACBD5 ACKR3 ACOT13 ACOX1 ACSL1 ADGRF5 ADPRHL1 AFF1 AHNAK AK3 AKAP12 ALDH5A1 ALDH7A1 ALPK2 ALPK3 AMFR ANK3 ANKMY2 ANKRD10 ANP32E APBB2 APLP2 APPL2 ARID1B ARL1 ARL4A ARMC12 ARPC1A ARPC2 ARSG ART3 ASB15 ASB5 ASPH ATAD1 ATF3 ATG12 ATL3 ATP1A2 ATP2A2 ATP6V1G1 ATXN7L3B BABAM1 BAG2 BCL2L1 BIN1 BMI1 BMS1 BTC C1QBP C1QTNF3 C1S CA2 CA3 CAB39 CAMK2A CAMK2G CAPN2 CAPN7 CASQ1 CASQ2 CAT CAV3 CAVIN4 CCDC117 CCDC80 CCDC88C CCN1 CCN3 CCNT1 CCT4 CD302 CD58 CDC34 CDC42SE1 CDC50A CDH5 CENPP CHD4 CHMP5 CHMP7 CHPT1 CHTOP CILP2 CIPC CIRBP CITED2 CLCC1 CLIP1 CLPX CLU CLUH CMYA5 CNOT4 COL3A1 COL4A1 COL5A3 COL6A1 COPS5 COQ9 CPED1 CRBN CSRP3 CTSB CUEDC1 CUTC CYB5R2 CYLD DAGLB DAXX DAZAP1 DCAF5 DCTN1 DCTN4 DCTN6 DDX17 DDX24 DEDD DIABLO DIS3L DLC1 DLGAP4 DNAJA4 DNAJB1 DNAJC21 DNTTIP2 DPYSL2 DUSP1 DYNC1H1 DYNLL2 EEF2K EFEMP1 EGLN1 EHD2 EIF2A EIF5 EIF6 ELOC EMC3 EMP1 ENTR1 EPDR1 EPM2A EPN1 ERBIN ERGIC2 ERLIN2 ESAM ETFDH ETNPPL ETS1 ETS2 FABP4 FAM53C FAM78A FBP2 FBXO32 FEM1B FHL3 FHOD1 FIS1 FITM2 FLNC FN1 FNIP1 FRMD3 FSTL1 FUBP1 FYCO1 FZD4 FZD7 GHR GLYR1 GMPS GOLGA4 GPBP1 GPI GPRC5C GPS1 GSN HAX1 HECTD1 HIKESHI HMOX2 HNRNPA2B1 HNRNPH1 HOOK3 HSDL2 HSP90B1 HSPA1A HSPA4 HSPA6 HSPB2 HSPB8 IARS2 IFNGR1 IFNGR2 IMMT IP6K3 ITGB1 ITIH5 JPH1 KARS1 KBTBD12 KCNQ4 KIAA0232 KLF10 KLF11 KLHL24 KLHL38 KMT2E LAMB1 LANCL1 LDB3 LMO7 LMOD3 LNPEP LNPK LPAR1 LPL LRRFIP1 LUM MAFF MAP3K20 MAP4 MAPKAPK2 MAPRE2 MARCHF7 MARCKS MBNL2 MBP ME2 MED4 MESD METAP1 METTL5 MFAP1 MFN2 MFNG MGP MGST2 MINDY1 MLXIP MMADHC MMD MMP2 MPDZ MRPL44 MRPL51 MRPL9 MRPS10 MSRA MSRB1 MSS51 MTCH2 MTERF2 MTREX MTUS1 MX1 MXRA8 MYBPC1 MYBPC2 MYBPH MYH1 MYH9 MYL1 MYLK2 MYO18B MYOC MYOM1 MYOT MYPN NAA20 NCAM1 NCOA4 NDUFA9 NDUFS1 NDUFV1 NEB NEDD4 NEDD4L NEXN NFATC3 NHERF2 NID1 NMNAT1 NOC4L NOP56 NR4A3 NRP1 NUCB1 NUDCD3 NXN OAT OBSL1 OCIAD1 OSER1 OTUD4 PABPC4 PACSIN3 PAIP2B PARVB PCF11 PCMTD1 PCNA PDE4B PDE4D PDE4DIP PDHX PDLIM3 PDLIM5 PDP1 PDZRN3 PECAM1 PEDS1 PERM1 PFKFB3 PFKFB4 PFKM PIGC PIGF PIGO PIGP PINK1 PLA2G12A PLA2G7 PLAA PLAU PLCD4 PLEC PLPP7 PNN POLR2M POLR3D PPDPFL PPFIBP1 PPM1L PPP1R10 PPP2R3A PPP4C PPTC7 PRELP PRKAB2 PRKAG3 PRP4K PRRX1 PSAP PSMA1 PSMC4 PSMC5 PSME4 PSMG4 PTP4A3 PTPRM QKI RAB33B RAB3GAP1 RAB5B RABEP1 RAI14 RB1CC1 RBBP6 RBM38 RCAN1 RDH14 REEP5 RER1 RETREG1 RFC5 RGCC RHOJ RIOK2 RNASE13 RNASE4 RND3 RNF122 RNF144B RNF150 ROCK1 RPN1 RPRD1B RTCB RUSC2 RYR1 S100A16 SCAF11 SCAMP2 SCARA5 SCARB2 SCARF1 SCN4A SCN4B SCP2 SCYL2 SEC63 SELENOF SELENOK SEMA4D SERINC4 SETD7 SFPQ SGCB SHISA2 SIRT5 SKIL SLC16A1 SLC16A6 SLC25A37 SLC38A2 SLC3A1 SLC40A1 SLC75A1 SLC9A5 SMAD4 SNRK SNRNP25 SNTA1 SNTB1 SNU13 SNX24 SON SORBS3 SPARC SPATA2 SPOCK2 SPTB SPTSSA SQSTM1 SRSF6 STAC3 STBD1 STRIP2 SUB1 SVIL SYNM SYNPO2 SYPL2 TACC2 TAF3 TGFBR3 TGM2 THBD THBS1 THBS4 TIMMDC1 TIPARP TM9SF4 TMBIM6 TMED10 TMED2 TMEM109 TMEM11 TMEM182 TMEM242 TMEM259 TMEM70 TMX3 TNK2 TNS1 TOB2 TOR1AIP1 TP53BP1 TP53INP2 TPM1 TPM3 TRIM54 TRPC4AP TSPYL4 TVP23B TXNIP UAP1 UBAP1 UBE2D4 UBE3C UBL3 UBXN2A UCHL3 UCP3 UNC50 USF1 USP25 VCP VEGFA VGLL2 VIM VLDLR VPS52 WARS1 WASF2 WBP2 WDR82 WNK1 WWP1 WWTR1 XIRP1 XIRP2 YIPF7 YTHDF3 ZBTB16 ZC3H8 ZDHHC4 ZFAND5 ZFYVE1 ZMYM2 ZNF106 ZNF358 ZNF576 ZNF638 ZNF784 ZRANB1

Column: 41598_2020_67089_MOESM1_ESM.xlsx-deSouza_TableS3-Unnamed_4
Caption: sample, ranging from 22.4% to 61.26%. Mapping statistics are described in the Supplementary Table **S1**  Supplementary Dataset
Genes (178): ABCC5 ABHD16A ACACB ACTA2 ADAMTS2 ADGRG1 ALPK2 AOPEP APC ARHGEF15 ASB2 ASB5 ASH1L ATF1 ATF3 ATF6B ATP1A2 ATP6V1B2 B3GALT4 CAND2 CD44 CELF1 CEMIP2 CHAMP1 CHD4 CLK2 CNPPD1 CRYAB CXCL12 CYRIB DAPK2 DBNL DCUN1D2 DDOST DUSP3 DUSP8 EIF2A ELOVL5 EMILIN1 ESYT1 EZH1 FAF1 FITM2 FSD2 FUBP1 GARRE1 GGA3 GGNBP2 GIGYF2 GLUL GMPR GNB1 GPI GSTT1 GTF2E1 HADHB HIVEP2 HSPA8 IL11RA ISG15 ITGBL1 IVNS1ABP JADE1 KANK2 KCNQ4 KDR KIDINS220 L2HGDH LAP3 LIN37 LRRFIP1 LZTS3 M6PR MAPRE2 MLIP MME MN1 MPST MRPL51 MYBPC1 MYH1 MYH7B MYL1 MYOM1 MYOM2 MYORG MYOT MYOZ3 NAA60 NCAM1 NCOR1 NDRG1 NDRG2 NOLC1 NPRL2 NRAP NT5C3B OCIAD1 OLFML2B OXR1 P2RX5 PACS2 PCSK6 PCYT1A PDGFRA PFKFB3 PLA2G12A PLBD2 POP4 POPDC1 PRRC2C PSKH1 PTPRQ PVR RAB31 RBM15 RBM24 RCBTB2 RGCC RGS1 RNF114 RORA RRP12 SAMD8 SART3 SEC23IP SEL1L3 SETD5 SKIL SLC25A23 SLC39A13 SLC43A2 SLC71A1 SLC71A2 SLK SMG7 SNUPN SP1 SPTBN1 SREK1 SRSF6 STAU2 STK38 STX7 SVIL TADA3 TGM2 THAP2 TIMM29 TM2D2 TMCC1 TMEM219 TMEM50B TMOD3 TPP2 TRAPPC6B TRARG1 TRIM24 TRIM55 TRIP12 TSPYL1 TXNDC5 UBAC1 UBE3B UBQLN4 UCKL1 UPF2 USP13 USP15 USP53 VPS39 WDR18 WDR47 YWHAE ZEB2 ZMAT2 ZNF385D ZNF786

Column: 41598_2020_67089_MOESM1_ESM.xlsx-deSouza_TableS5-Allele-specific_expression_is_widespread_in_Bos_indicus_muscle_and_affects_meat_quality_candidate_genes
Caption: sample, ranging from 22.4% to 61.26%. Mapping statistics are described in the Supplementary Table **S1**  Supplementary Dataset
Genes (190): ACOT13 ACSL1 AHNAK ALDH5A1 ANK3 APBB2 ARPC2 ARSG ART3 ASB15 ASB5 ASPH ATG12 ATP1A2 ATP2A2 ATP6V1G1 BAG2 BLCAP BMI1 BTC C1S CA2 CA3 CAB39 CASQ2 CCDC88C CDC50A CDH5 CHMP7 CHPT1 CHTOP CIRBP CITED2 CLU CMYA5 COL4A1 COL6A1 COPS5 CRBN CTSB CUEDC1 DCAF5 DCTN4 DCTN6 DEDD DHRS7B DIS3L DLGAP4 DNAJA4 DNAJC21 DYNLL2 EGLN1 EHD2 EIF2A EIF5 EPM2A ETFDH ETS2 FABP4 FBP2 FBXO32 FHL3 FN1 FSTL1 FYCO1 GHR GPBP1 GPI GSN HAX1 HNRNPH1 HSPA1A HSPB2 IARS2 ITGB1 JPH1 KARS1 KBTBD12 KLF10 KLF11 LANCL1 LDB3 LMO7 LMOD3 LPL LUM MARCKS MBNL2 METAP1 METTL5 MFN2 MGP MLXIP MMADHC MMP2 MRPL9 MSRA MTUS1 MYBPC1 MYBPH MYL1 MYOM1 MYOT NCOA4 NDUFA9 NDUFS1 NDUFV1 NEXN NHERF2 NNAT NRP1 NUCB1 NXN OAT PABPC4 PAIP2B PARVB PDE4B PDE4DIP PDHX PDLIM3 PDLIM5 PDZRN3 PECAM1 PEDS1 PFKFB3 PFKFB4 PFKM PIGC PLCD4 PPFIBP1 PPM1L PPP4C PRKAG3 PSAP PTP4A3 PTPRM RAB3GAP1 RAB5B RCAN1 RDH14 REEP5 RER1 RFC5 RNASE13 RNASE4 RNF122 S100A16 SCARB2 SCP2 SCYL2 SEMA4D SHISA2 SIRT5 SLC38A2 SORBS3 SPARC SQSTM1 STBD1 SUB1 SVIL SYNPO2 TACC2 TGM2 THBS4 TMBIM6 TMED10 TMED2 TMEM109 TMEM182 TNS1 TOB2 TRIM54 TXNIP UAP1 UBE2D4 UBL3 UCP3 VCP VGLL2 VIM WARS1 WNK1 XIRP1 XIRP2 YIPF7 YTHDF3 ZDHHC4 ZFAND5 ZNF638

Column: 41598_2020_67089_MOESM1_ESM.xlsx-deSouza_TableS6-Unnamed_3
Caption: sample, ranging from 22.4% to 61.26%. Mapping statistics are described in the Supplementary Table **S1**  Supplementary Dataset
Genes (27): ACOT13 ALDH5A1 BMI1 C1S CASQ1 CCDC88C CCN1 IFNGR2 MYPN NEB NNAT PARVB PDE4B PDLIM5 PECAM1 PFKFB3 PLEC RDH14 RETREG1 RFC5 RYR1 SCN4A SIRT5 THBS4 TRIM54 WARS1 WBP2

Column: 41598_2020_67089_MOESM1_ESM.xlsx-deSouza_TableS8-Unnamed_2
Caption: sample, ranging from 22.4% to 61.26%. Mapping statistics are described in the Supplementary Table **S1**  Supplementary Dataset
Genes (63): ARSG ASB5 BAG2 BLCAP CASQ1 CASQ2 CAT CCT4 CMYA5 COPS5 DCTN1 DNAJA4 EGLN1 EIF5 ETFDH FBP2 FLNC FN1 GMPS HSPA1A IARS2 KBTBD12 LPL MAP4 MBP MGP MSRB1 MYBPC2 MYBPH MYO18B MYOM1 MYPN NNAT NXN PACSIN3 PAIP2B PDE4D PDE4DIP PIGF PINK1 PLA2G12A PPP2R3A PRKAB2 PRRX1 PSAP PSMA1 RCAN1 REEP5 RGCC RNASE13 SGCB SPARC SQSTM1 STBD1 SYNPO2 THBS4 TMEM182 TMEM70 UCHL3 UCP3 XIRP1 XIRP2 ZNF638

Column: 41598_2020_Article_67089.nxml--Gene_Symbol
Caption: least one individual with ASE, some genes with more than one ASE SNP. Table **1**  Top 10 genes/SNPs with higher consistency of ASE. Higher consistency was the combination of the highest number of individuals presenting allele-specific expression (ASE) and higher proportion of significant ASE within tested individualsCMYA5CASQ1TXNIPSPARCPDE4DIPHSPA1ADNAJC21PDLIM5
Genes (8): CASQ1 CMYA5 DNAJC21 HSPA1A PDE4DIP PDLIM5 SPARC TXNIP
